Paper: PMC4792926 (part 2 of 2)
Gene lists read by software from the paper's tables and supplementary files (Rummagene). Names were converted to human gene symbols, whatever the organism studied; row order is not kept.

Column: ncomms10810-s2.xlsx-list_3_shG9a_up_genes-gene
Caption: Supplementary Data 1Lists of E2-activated genes and up- or down-regulated genes in G9a and PHF20 knockdown MCF-7 cells
Genes (1266): MICALL2, FAM20C, SLC44A2, TAF13, TNFRSF10A, SCN1B, CYSRT1, SLC35E4, MRPS17, PALM, GRB2, HTATIP2, LRRC2, PINK1, WNT6, RAB6B, LDB3, FN1, IP6K2, DST, SNCG, ARPC2, ITGA2, NOMO1, SYNPO2, DNAJB6, STK38, TIGAR, NUMBL, PROM2, RFK, LAMP1, KCNN4, KIF3A, DDX60L, PVR, HBEGF, PTK6, TRIM67, HELZ2, AKAP13, RASSF5, BMAL1, MED9, NEBL, LIPH, CLIC3, GNAO1, SLC20A2, AHRR, KLRG2, SNTB1, SLC22A15, RGPD3, MTMR11, EVPLL, APOD, IFI27, ABCA4, HHEX, TRIM47, CACHD1, GBP3, MYLK, CYP1B1, SCARB2, OTULINL, BMP1, GALE, PGM2L1, CHAC1, FAM25C, RUNX2, CD3E, CDK5R2, SELL, CDO1, THBS1, SMIM5, RASD1, UNC13B, QKI, CEACAM5, TNFRSF21, UBD, AKR1B15, HMGN5, EGF, RGS9BP, LAMC2, PPP2R3A, RASAL1, CAST, CSRNP1, CDH5, AVEN, ANKRD22, KRT16, KLF13, PREP, PLEKHH3, KIAA0513, CATSPERT, CD151, FZD2, KIF1B, TDRKH, CBL, NOTCH3, MYH9, CLDN1, ANXA2, IVL, LAMB3, CD59, PALLD, LAPTM5, RAB20, RTP3, GBP2, PDLIM5, QPRT, CXCL16, LATS2, EPHB2, STK40, TCHHL1, RGPD5, NAIF1, STRA6, TPCN1, SPRING1, RHEB, CAPN8, ZNF649, SGTB, MYL7, ARHGDIB, FAM114A1, IPPK, AHR, SLC36A1, HGH1, SYNGR3, ALDH1A2, CC2D1B, MRC2, OAS1, DNAJB1, HDAC7, STK3, PAM, PLEKHM3, AFF3, NALF1, SEMA7A, KIF21A, DDIT4, SAMD9, DVL3, ACTG2, TXNRD2, LTBR, RANGAP1, SORL1, ACAA2, RND3, GBP1, LAMC1, MB21D2, LRP10, UNC79, TPM4, SLC2A5, EPAS1, ATOX1, PSG3, KLHDC7A, CCN5, C1orf115, SFTPA2, ARHGAP29, CALHM3, ASIC1, RAB39A, MYO10, TDRD7, EPS8L2, GOLGA7B, ITPRID2, SIL1, MYL6, CABCOCO1, SOX9, NPTN, GABBR2, CCDC28A, UACA, TBC1D8B, MAB21L4, ACTR3, KY, VAT1, NFKBIE, F2R, SRPX2, PLEKHF2, ARHGEF37, STRADB, MR1, ARL6IP5, MAPKBP1, FSCN1, HS6ST3, FSD1, RAB23, DUSP19, LACTB, FBXW10B, NMNAT2, ITGA5, PACSIN3, CREB3, POU2F3, DAPK3, GOLM1, AK9, ETFA, HNMT, LAMB1, EXD3, CASP4, ZNF233, LRRC10B, ZNF365, CRH, RPL26L1, CALD1, LYPLAL1, MOB3C, BMPR1B, TNIK, FPR3, SFMBT2, MEF2A, STOM, CCN1, UNC13D, IKZF2, DIP2B, XKR6, DMKN, NHSL2, RABAC1, CLSTN3, DDX47, TGFB2, SCCPDH, CLEC2D, NYNRIN, ACVR1C, MOB3B, ZMAT3, MAPK14, CERK, ID3, KLF6, PAFAH2, GGCX, WWC3, VASN, OSTM1, CCDC71L, SH3BGRL2, STX12, NEDD9, PDLIM3, EREG, KRT81, DHRS3, ZNF827, PDGFB, CLIC4, STARD5, S1PR4, CD36, SUPT5H, ACTN4, POU6F2, THBD, IRF6, INSYN2A, TXN, SPECC1, ROGDI, KRT14, PRSS8, TRAF4, RBMS1, INF2, BABAM2, ZNF532, PBXIP1, MAFK, EXT1, ERO1A, EGFR, ADAM29, PPP1R12A, MLLT11, SEC23A, BAZ2A, FXYD5, RASSF3, SYNE1, ARHGAP27, CDKL2, PPL, SLC45A3, RELB, MOSPD1, CD46, MED15, LONRF3, HOXB9, CCDC85A, MAF, ATP10D, MATN3, CYREN, NAV2, H2BC12L, RAB42, FBXO32, SYT10, ARSJ, NTN4, PSG4, CDS2, JCAD, TRAK2, COL15A1, POLD4, PDE7B, SLC9A1, PNRC1, LIF, EMB, SGPP1, KRAS, ITGB3, PXDN, NECTIN4, PCDH7, CERKL, ENPP1, MID1, KCNMB1, OSBPL10, RPS27L, WNT7B, SCUBE3, EPHA2, LRP2BP, SLC39A1, L1CAM, ITGA3, CAPN13, GJB3, CSRNP2, LAMA5, RCBTB2, NUAK2, GPR20, MGLL, TNFSF15, TSPAN2, PNMA6A, FBXL18, NANS, FAT4, MICAL2, ZYX, STPG1, SLCO2A1, PSG9, LXN, IDS, MPRIP, UBE2QL1, ADAM21, APLP2, NHP2, LHX4, MUC1, ALCAM, ADAM9, PPP1R3G, PSG5, KRT9, KTN1, TAF5L, PHLDA2, CGN, UTRN, TAX1BP3, ITGAM, CDK6, ZNF641, PRKG1, DENND1A, PDLIM1, STAT3, MTRFR, TENT5B, TRAF5, SERPINE2, FLNA, ULK1, JAG1, SWAP70, MAN2A1, ITGAV, DBNDD2, SEMA3D, MMP13, SPATA18, FAM241B, BCO1, AJUBA, XKR7, DDAH1, STX11, S100A16, MAML2, DSG2, ALOX5AP, CFLAR, CRIM1, SLC1A1, SARM1, TUBB6, GPNMB, TRIM14, MUS81, VGLL1, SPINK9, CCR1, TMEM63C, CORO1C, DDA1, KRT17, PSEN1, SEMA3E, EXTL1, CD177, CCDC68, HLA-A, DZIP1L, HMCN1, KPNA7, TIMP3, SRPK3, FGF11, STK38L, SACK1A, MMP24, S100P, LDLRAD2, NOTCH2, STK32A, CAPN2, LZTS3, IFFO2, CDH8, PTPRJ, ASB9, PAQR7, IL6R, GSN, CAV2, B4GALNT1, SPNS2, BAIAP2L1, FSTL3, CDC14B, PDK4, RALGAPA1, PDCL3, UBASH3B, TLCD2, ARPP21, ODAPH, RIMKLA, MAP2, TINAGL1, TNFSF9, GSTK1, CLIP4, ABCB8, KDM3A, TRIM29, KALRN, MBD5, FAM167A, GPRIN3, LOXL2, PDE10A, EPPK1, SLFN5, GFPT2, COL4A4, MAP3K10, SLC67A2, NACC2, KCTD10, MRPS35, SPTBN1, TSPAN3, TRAPPC12, TJP2, PCDH10, CDC42EP3, ENTPD4, TNFAIP1, HMG20A, OXTR, STEAP4, DOCK6, IL23A, TRAPPC14, TPM1, ABHD4, TUBB2A, CAMK2N1, MISP, PKP1, COL12A1, IFNGR1, ARHGEF16, SASH1, GADD45A, NABP1, UNC93B1, PITPNM1, TSPAN1, LHFPL6, TIGD2, DNAH7, SFXN3, GCNT4, ARRDC1, ATP1B1, DMPK, FRMD6, LACC1, PLEKHG4B, S1PR2, KLF12, ACTBL2, BPGM, PCDHGA7, LASP1, ZNF804B, PLCXD2, SP110, PDE4D, PTP4A1, ARL14, FAM174A, S100A11, GPX2, IGSF3, MAP3K14, STBD1, FLVCR2, DPP4, DCUN1D3, PPP1R14C, KCNC4, RIMS3, SESN2, PLBD2, CBLN3, TSC22D2, MEAK7, TACSTD2, ZC3H12A, DISP2, SIDT2, SCARA3, APBA1, SNX11, NEDD4, CTRB2, IDH2, PIP4K2C, TMEM63A, ARHGAP31, GLCCI1, TWIST2, CEACAM6, SLC41A2, SERPINA11, MICAL1, CSNK1E, DSC2, BEND7, ZBTB18, SLC17A5, AOX1, TMSB4X, PNMA2, BASP1, PAWR, HSPB1, OTUD7A, CLDN9, ASAH1, TMEM45B, TCP11L2, HLA-DQB1, ZSWIM4, ERP27, SH3BP2, RASA3, TRIM45, LRRC3, CCDC6, MPZL3, MYOZ1, RP2, ATP6V0D2, VAMP8, SHFL, CYB5R1, VAT1L, ZFYVE26, MVP, RUSC2, TIMP4, SIK1, LRP11, ITGB1, MMP1, CNN2, FAM110C, DENND11, CIMAP3, CTSL, MUL1, LMCD1, AGPAT2, NFE2L3, USP18, NINJ1, BCAR1, METTL22, HPGD, PXN, MPZL2, GPR37, PFKP, ULBP1, RAB8B, MAFG, ACTA2, TIMP2, SAMTOR, CRABP1, UBC, SH3D19, RAB32, SPOCK2, FAM171A1, PSG6, ENDOD1, NPC1, GXYLT2, S100A12, DNAH5, IGFBP2, LIMA1, DRC10, ITGB8, KLHL42, CRISPLD2, JUP, UGP2, JPH2, MCAM, AOPEP, TLR7, EDN2, CDYL2, RUBCN, ABCA1, CTRB1, ARID3A, APEX2, CST2, CCNYL1, TRAPPC8, CXCR1, HRCT1, ANKRD34B, EDN1, SLC2A6, WEE1, TEP1, PLAAT2, ZDHHC7, ANKRD1, UBALD2, RAB27B, SLC9A4, SLC9A2, SLC25A4, KRT80, HCN4, PCDHA12, LAD1, CTSD, PTPRN2, LTBP4, NOL4L, DIPK1A, MAP7D1, ADCY6, TNFRSF10C, ACE2, BEND6, GLP2R, APMAP, CAPZB, APOE, TLN1, PEDS1, ELL2, TMEM87B, RAB9A, VASP, RGP1, ALDOA, ZDHHC17, TRAFD1, VMP1, PLXNB3, IGF2BP1, TTC9, SH3BGRL3, KDM6A, ABCC3, CLU, GPRC5C, PACS1, SH3BGRL, COL5A1, KCTD21, NFKB2, TNFRSF12A, LIPJ, SMYD2, CBLB, LCP1, TMEM65, DBN1, GLIS3, ARAP2, USO1, VIL1, ACTG1, TMEM150C, IL17RD, SH3RF2, DOCK5, NEDD4L, MYO1E, STAM2, CBX4, ANXA3, HOXC13, MED22, C12orf76, GCA, IRX2, MSX1, AREG, TMC8, RHOQ, KIFC3, NBPF4, SLC25A23, VTN, CST6, PDLIM7, USP2, DNAAF9, CAVIN1, SYNPO, NPPB, CRX, COL1A1, CHMP4B, PSMD14, NMI, PARP9, KLHL7, LRRC42, SLC39A14, CAPG, MUC20, ERC1, GPX3, FGD6, EGLN3, COL3A1, PTGER4, SGSM1, BNIP3L, TPD52, MBOAT2, CARD14, CEP19, RBMS2, C10orf67, KCTD14, SLC2A4, HHIPL2, ZCCHC12, RFX8, FUT9, TRIM62, TMEM140, NR2F2, FAIM2, MGST1, TRPV3, CLIP1, FAS, HRC, KLF7, ID4, MICALL1, CRIPT, CCND2, CXCL10, PSG8, MMD, ANKRD45, MAFB, TFPI, ARHGAP1, CCDC184, MAN1B1, S100A4, DAB2IP, CLEC3A, NUP58, KCNK3, BTG2, ITGB4, HGD, BIRC3, BMAL2, LYPD6B, DNER, ZNF462, HSPH1, PROSER2, CFL1, CCR3, HRNR, MAP1B, TCF7L1, NOMO2, NCF2, ELMO2, PTK2B, ACP7, MAPRE3, SHC2, LAMA3, RTKN2, SCG5, LDAF1, PDGFA, NPEPPS, SPTAN1, PIK3C2B, GJC2, LYPD1, GLRA3, ZNF746, GSTA2, KHNYN, SLC35D2, CARMIL1, SPOCD1, RARG, EPHA1, SH2D3A, ANKRD35, ZNF789, GDF15, VEGFC, DUSP5, NUAK1, FSCN2, C2CD4D, TAF10, LMO7, GPR87, SSH2, CTPS1, CCPG1, ZNF687, SAMD4A, RFTN1, PLA2G4C, SEMA3A, XKR8, LMNA, KNDC1, TLR6, CTXN1, STXBP5, DOCK3, HECW2, SCRN3, PALM3, KLF5, AGRN, APH1B, HOXA1, HCCS, PMEPA1, EDIL3, LAMP3, LMBR1L, HOXA13, FIGN, ANOS1, ENAH, KRT7, KLF3, BIK, RAB33A, PHLDB3, ACTN1, PPME1, ZNF117, FBXO48, STS, OGT, VAV3, UCP2, CAP1, VSTM5, CDC42BPG, ZDBF2, RNF224, TMPRSS13, NECTIN2, KRT86, LMOD1, THEM5, ISG15, NKX2-8, FNDC3B, DUSP4, GM2A, PLXNB2, POPDC1, TGM1, TGFBI, EDC3, TAGLN, PCDH9, DAPP1, TAB3, TICAM1, HACD1, PHLDA3, RSAD2, SRF, RHOV, SPTBN2, IGFBPL1, QSOX1, IGF1R, MACC1, ZNF341, MYL12A, PCGF3, ZDHHC18, CSRP1, DUSP1, ADM, SLC7A11, PLEKHN1, PSG7, ALDH1B1, NPR1, MYO5B, DNAJB2, STON2, PCDHAC2, HLA-C, GLMP, WBP2NL, HSPA6, PDE4DIP, KIAA1217, SIK2, LEPROT, HTR1D, MINK1, YPEL2, CAMSAP2, VGLL3, GRB7, PSG1, CAPN5, MAN2B1, C8orf48, AARD, OSBP2, OSGIN1, FKBP15, CLCF1, PARM1, ME1, PLXNA2, HPCAL4, DSTN, CAV1, NHS, HACD2, TFEB, BOK, ARID5B, EVPL, DNAJB4, BANK1, FERMT2, ENC1, SLC31A2, BATF, SCML1, MARCKS, INHBA, ARHGAP42, KIF13B, MSRB1, PRKAB2, NAP1L2, ST14, ABCG2, OSMR, BCAP31, PLEKHO1, MAPK4, PCP4L1, SAMD9L, IL13RA1, RNF146, HFE, FZD9, BHLHE40, DNAJC1, TMEM217, CYTH3, NOVA2, TOR1B, RASD2, COTL1, TANC2, SLC9A7, MFSD11, SLC5A8, DIO2, MYORG, HERC3, ERRFI1, HLA-B, SUCLG1, CYSTM1, NR4A3, SH3TC2, CRIP2, STK39, ADGRF4, HSPG2, CDH3, PPT1, ACOT1, SLC30A4, SBK1, RIPOR3, LUM, SLC39A8, ALPP, YWHAG, FBN3, CUEDC1, MYLIP, TCIM, DRD1, ALDH3B1, CYRIA, TM7SF3, PTPA, AKAP6, RAB9B, TMEM156, HEG1, KCNMB4, CACNG4, POLR1D, TRAM1L1, NGFR, STX7, BTC, KREMEN2, NECTIN3, CPE, ANKRD13D, DOK7, H2BC21, CPPED1, ATOSA, PLXNA3, INAVA, IQSEC1, GRHL1, ZNF467, TFPI2, ULBP2, SPHK1, MEIOC, ATP2B1, PAG1, SFN, TNS3, S100A9, EID3, FZD5, SCHIP1, OVGP1, COL5A2, PIP5K1C, CDKN2B, BDKRB2, SORT1, RTL8C, CASP7, CEMIP2, NR4A1, RAPGEF2, ADAMTS1, STYK1, AP2B1, RSU1, SH3GL1, NIPAL3, ABRACL, TMOD2, UBXN11, MCOLN1, PEAK1, SORCS2, KIF5C, LYPD3, RRAS, RGS3, CYRIB, APOL6, TNS4, SRCAP, AMER2, TMEM86A, KRT83, PARD3, CLCN4, CASP9, SLCO4C1, LYN, UNC5C, GJB4, IRF1, H2BC12, NOCT, TAT, TLR2, RIT1, SEMA4F, DUSP10, CCN2, AP3B2, MMP9, WWTR1, OTUB2, TMC7, CXADR, MAOA, FAM131C, RDH11, PRRT3, CHST3, LARP6, ARL15, CPQ, GLDN, CCDC80, CREG2, GALNT7, TPM2, CXCR6, DGKA, GPRC5A, PRKAG2, MAPK11, ILK, SH2D4A, RNF125, CYP1A1, B4GALT4, MICAL3, TMEM151A, LRP1B, CD81, CAB39, RAPGEF3, LGALS1, SLFNL1, TMPRSS11E, TAGLN2, SCYL3, TUBA4A, NOG, ETV5, PPM1H, SH3BGR, FLNB, C8orf58, TRIO, GPR107, CDH16, NREP, ACOT9, SMTN, HTR1F, DZIP3, SDC1, CHMP1B, ADARB2, FBXW11, CGA, GALNT10, EHD1, PLEKHG2, KLHL20, ARPC5, TTC39C, LPCAT4

Column: ncomms10810-s2.xlsx-list4_shPHF20_down_genes-gene
Caption: Supplementary Data 1Lists of E2-activated genes and up- or down-regulated genes in G9a and PHF20 knockdown MCF-7 cells
Genes (1039): CXCL8, EXOC4, FBXO39, PSME2, FABP5, UNK, SLPI, PPP1R3B, FOXN1, GLUL, C5AR1, NEFH, GIMAP2, MTA1, CASTOR1, NDUFAF6, F2RL1, FAM167A, PSRC1, PRR15L, ECE1, CALHM5, SLC25A35, ITIH6, SAMHD1, CSRNP1, TMEM205, CYREN, JPH2, HLA-DQB1, NUPR1, CIMIP5, PCDHGA5, FGFR1, PBX4, QPRT, HLA-DMA, ZNF750, THRSP, HERC5, TMEM97, SACK1D, PLXNA2, GJB5, C6orf132, ZC3H6, WDR12, TNNI1, NACAD, HNF4G, NFKBIZ, FZD4, MEMO1, CPED1, ZNF462, RHOD, GBP3, CFB, MPI, SP100, PRR15, NOCT, KIF6, LRRC10B, PTTG1, GPR87, IFI35, WHRN, PFKFB2, CXCL16, PTGS1, COL27A1, UBE2L6, IRF7, ARF6, ERN1, SAMD9L, IFIT1B, CCDC85B, FBXO16, SPMAP2, SPRY2, SYT12, ENOSF1, ZBED8, NANS, PCDHGB2, PDPR, FZD2, CYP4F2, SP4, RASL11A, ST6GALNAC2, TUBA3D, ADAMTS12, TBXAS1, SLITRK6, PNP, ATP8B2, NCDN, SPOCK1, AGR2, ITGA2, GBP1, PRSS12, GARNL3, EMP2, ALPK1, SP110, ALKBH8, PRXL2A, FAM227A, MTHFD1L, SLC16A13, GCSAM, PEX12, DTX4, ALDOC, FCMR, LY6E, LAD1, DPM2, OTUD1, C21orf91, ARL14, PSMB10, TRANK1, MYORG, LGALS9, PAK1IP1, VEGFA, RNF223, IFI30, PIK3AP1, IRF2BPL, RNF213, FAM174B, IFI44, HSD11B2, SHFL, CCN5, SCPEP1, ELOVL2, MRPS31, STC2, IFI27, PLVAP, XTBD1, C16orf46, ELF1, CYP2B6, ADCY1, TMEM268, CDH1, CXXC5, OXER1, TXNIP, CSF3R, DEPTOR, NHERF1, FLT3LG, FMN1, PCDHB8, SLC25A25, POU3F1, SLC16A3, VWF, CHRM4, C3orf52, ATAD3A, PASK, CCNA2, INAVA, CCL3L3, JMJD1C, DKKL1, RELL1, TENM4, HLA-DRB5, ANTXR1, NAMPT, PRKD2, PSD2, PSME1, STAT1, BLVRB, TPD52L1, USP49, SAMD15, NEDD9, NWD2, PPM1K, CMPK2, HDHD5, TBC1D1, RRP9, PISD, BRWD3, RAB36, RAB25, N4BP1, CIITA, ANKRD26, GCM1, FBXL20, B4GALT1, IFI6, ZSCAN5A, ADAM12, SLCO4C1, PYROXD2, LETM1, ZNF732, HCAR3, PRPF40B, TRIM5, TMEM144, SMCO3, APOL6, LSM11, ZNF66, PPP1R15A, CEP70, KCNK6, SDC4, AOC3, PPAN, EEIG1, CAMTA1, ARRDC4, PHLDA1, TGFB1, OAS3, NECTIN2, PDE7B, ERV3-1, INPP5F, HS3ST3A1, AMZ1, TMC8, ZNF618, CKMT1B, IGF2BP1, TIMM23B, ZNF736, BOK, C2orf81, SLC28A3, SPNS2, GOLGA8O, PLAG1, PDZK1, SLC10A1, PSTPIP2, DHRS3, PLAAT2, PKDCC, SCUBE3, CELSR1, COA1, EPHA8, MUC16, SYT1, CYP4F11, PDCD7, INSYN1, TBC1D31, SIGLEC15, PLAAT3, PCDHB12, GNG5, GCFC2, OVOL2, UPK3A, HDIP1, SLC5A5, SLC26A1, PSMB8, VASN, SLC15A3, HELZ2, ALOX12, CDK18, IRF1, ITGAE, ZNF444, TAP2, DDX60L, RBP3, FASN, PLCH2, BTN3A2, WSB1, ZCCHC2, TENT5C, SCNN1G, PADI3, MPIG6B, NPR3, H2AC13, LGALS3, HDAC7, NUAK2, UNC93B1, KCNC1, RNF26, SACK1E, ANXA9, CNTRL, MBOAT1, C4orf33, P2RY2, LGALS3BP, NT5DC3, LPCAT4, PTPRE, FOXO3B, HLF, INHBB, SEMA3B, CYP4F3, HPS1, XK, OSTF1, CHDH, EPOP, ESPN, AMER1, KLF10, HLA-F, ETV6, ATRNL1, MANF, TPGS1, H1-3, KCNK3, CYP4F22, PCDHAC2, TRIM14, INSIG1, DUSP5, LAMP3, PCDHGA7, SBNO2, SLC7A5, RWDD2B, CIMAP1B, SMG1, ESPL1, AFAP1L2, TSPAN15, ARMCX4, CRKL, KLHDC7B, RBM24, A4GALT, CALML5, IRAK2, TTPA, IFIH1, IGDCC3, IL15, KSR1, TAS1R3, FAH, OASL, TRIM2, ALX4, RPRD1B, USP51, PRIM1, CXCL12, TMEM140, ASCL1, HECTD4, TTF2, TMEM62, PCDHGB3, EXOG, MIS18BP1, FAR1, HOXA6, SLC6A9, XAF1, SMAD7, PLEKHA4, ZNF775, CACNG8, SLC25A12, PREX1, MSL2, FHL2, IMP4, VSIG10L, SLC9A1, NMI, ERAP2, HIBADH, CSAG2, PAGR1, VXN, FOXP1, GRIK3, KCNN4, OPTN, FBXO32, MXRA8, HSPB8, DUS3L, RBM43, MON1B, ESR1, ANKRD34A, RNF103, GBP4, FMR1, CA11, RORC, FAT2, CNTD1, PRTG, KCTD1, ADRA2A, INMT, BRIP1, KIFBP, NEUROG2, ANXA6, OGT, GREB1, QKI, ATR, MXD1, DPH6, EGR1, CXCL11, OR10H1, TMEM164, TH, MRPS2, TRIM69, CIMIP2A, CYP2J2, NKD1, LIAT1, NKX3-1, DYNLT3, PADI2, TNFRSF13C, CLTB, BCAM, ZDHHC3, PCDHA11, MR1, PLSCR1, SELL, CTU1, MLKL, CCL22, KCTD13, THEMIS2, C4A, PIM1, GFRA1, LRFN1, KNOP1, CA12, CCL5, ADGRD1, SCD, FOXF1, VWA1, MAML3, SGK1, HLA-E, PHAF1, ZBTB12, PRDM16, APOE, TTLL7, C9orf40, ST8SIA6, MX1, KCTD17, H3C14, RTN4RL1, ARRB1, SNX24, EGR3, SMPD3, SVOP, SPSB1, PCDHB7, SLC35D4, TAP1, H3C11, SULT2B1, TIAM1, PLXNA4, MAGEE1, KAZN, TRIM56, ZIC5, ELF3, FIGN, TRIM25, TAPBP, CBR3, GPR173, PRSS23, EFNA1, NDUFS7, NBPF15, SAMD9, MSI2, WNT7B, PARP9, MGAT3, TIPARP, WNT3A, MT2A, CCDC89, SOCS1, JUNB, PML, SPACA4, ALPK3, P2RX2, LLGL2, PEX3, CH25H, MARS2, CELSR2, IPCEF1, RTP4, ADAT2, RNF43, MX2, ZDHHC22, DISP2, GABBR2, HSPA6, FRYL, AOX1, UBE2J2, COX7A2L, NIPAL1, IQCN, PCDHGA6, HMGB2, FKBP14, EML4, SMIM45, SHROOM2, GPR160, SQLE, MTMR11, NR5A2, WDR36, CMTR1, IFIT3, PLEKHH1, RPS6KA3, AGR3, UROS, GPR37L1, SIAH2, NCR3LG1, ACAP3, ZSWIM5, L3HYPDH, NXPH3, SLC2A12, VMA22, CLMB, FAM120C, DHX58, ZSCAN12, ST7, MRRF, IFITM3, IFIT2, CCR1, DEGS2, ACSL1, LRG1, MEIS1, ZNF703, CREB5, SLC2A14, SLC24A1, OAS2, TBCE, AFG1L, MAT1A, C5AR2, CYP21A2, SEMA3G, C4B, GALC, GXYLT2, RASA1, CELF3, INPP5J, GMNN, CCR3, RNF31, ADAP1, LRATD2, BAG1, RPS6KB1, SHLD3, ZNF620, CDH26, OCEL1, HSH2D, AKR7A3, PLIN5, C11orf58, TDRD7, SYNDIG1, CASP4, MMD, H3C15, IFIT1, JAK2, FOXO6, DZIP1L, PSMB9, TSPAN1, H4C5, PALM3, PRRT1, PRSS22, PPP1R14D, RAET1L, IL20, HERC6, SLC25A28, ACYP1, EPS15L1, RSAD2, CASP8, SLC6A14, BHLHE41, IFNL1, ERAP1, TUBA3E, NALF2, NMRK1, TARS1, FGD1, PIF1, RARG, RAB29, FCRLB, PNPO, ABCC2, NPY1R, PPARGC1B, UBA7, FH, B9D1, TMEM63A, H3C13, ELAPOR1, SMIM13, BTF3L4, ACOT4, ZNF165, GEMIN4, HIPK2, ZDHHC23, ZG16, TEX15, PPP2R1B, HCFC1, POM121C, DLG5, PBX2, ANKRD27, CCL17, ZC3HAV1, HBS1L, SOX3, BHLHE40, HLA-DRB1, SDHD, SCARB1, BTC, NR2F6, MAPK13, PARP12, PCDHGC3, BAZ1B, EFHD1, HCAR1, ZNF746, TMEM201, IL27RA, NOC3L, SHC4, GPC6, FCGR1A, CAMK2N1, BTN3A3, CENPF, SLC8A2, MYC, CHMP1A, C12orf76, ACP6, RGS2, B3GNT3, PNPT1, PRRG4, GNB4, C12orf60, PGM2L1, RRS1, EFNA3, PTPRG, SLC47A1, GOLGA6B, MGST2, HPDL, ARHGEF28, ZNF724, ARFGEF1, UNC119, CRTAP, PLK1, HLA-DPA1, ATP5MC1, REX1BD, ALDH3B2, MGP, DHX33, IFNL3, NR1D1, TEX2, DDX60, PCDHA12, ZNF141, GTPBP1, TYMP, COPS9, MLXIP, SERTAD4, REC8, ZG16B, SLC22A5, POLQ, TNFAIP2, SHISA5, SLC38A1, VANGL2, FRA10AC1, NFKBIA, CEP57L1, CCDC88C, EPOR, GLRX, CCL3L1, BLK, GLDC, SH3YL1, RBBP8, SOD2, ENDOD1, CRABP2, NXNL2, AGER, CMYA5, DNPEP, TRIM15, NDC80, GEMIN5, ARL1, IL17RB, PAAF1, PARP10, SLC2A1, HAUS1, DKK1, PCYOX1L, ZBTB39, CD164, NCCRP1, CEBPA, TSC22D3, TNS1, LMNB2, QSER1, IFI44L, KCNF1, SIX2, IFNL2, GDF15, OAS1, IRF8, ARL3, KSR2, TMPRSS13, WNK1, MALSU1, HDDC2, TMED5, STAT6, RET, KICS2, PTGES, PSMB7, IGFBP4, KIF14, NLRC5, FGFBP2, LFNG, ADRB1, PATL2, SCNN1B, RAMP3, GPHA2, OAF, ZNF587B, ARSG, MICAL2, COG5, LOXL4, TRIM67, PPM1E, EXOSC5, PAX5, LIPA, SALL2, WWC1, DTX3L, PARP14, RILP, FKBP7, STAT2, CEP192, ZNF296, TOP2A, TNF, BSN, PELI1, IFIT5, GALM, LYZL2, SKIL, JPT1, LIPT2, TNFAIP3, SGK3, TFCP2L1, HIVEP1, USP40, CSAG3, ELAC1, CCDC57, EPN3, RRP15, CISH, ARK2C, ARTN, EIF2AK4, TTC34, ATP11A, KLF4, ABCD1, SLC37A1, SSC5D, SIX4, IER5, SAMD12, CILP2, LCOR, PCNX2, ZFP36L2, FADS1, B2M, HLA-DRA, TROAP, ENTPD3, HNRNPR, CTRC, ZNF117, ANAPC11, THNSL1, MEX3A, H1-4, LENG8, DNMBP, IFNB1, MYOZ1, LOXL2, MKI67, GJB7, ISG20, AKR1C3, SEMA4B, PHLDB1, GP1BA, CEBPB, FPR3, SMS, GSE1, BCL3, IRF2, GIPR, DYNLRB1, H4C4, KCNK5, DNAJC22, SMURF1, TMEM64, S100A16, RAPGEFL1, FRK, SCAMP1, SCGB3A2, H1-5, NRAS, SLC1A5, MCHR1, ZNF710, SPRY4, TMEM26, NSUN5, USP18, PLCH1, BATF2, SLC34A2, SLC37A2, H2AC14, ISYNA1, SHPRH, GALNT16, HCAR2, RUMY1, POLR1H, PRDM5, ISG15, SLC17A5, ZNF614, SUSD2, LAG3, C1R, TRIM9, GLI3, SIX1, SEMA6A, ARMCX1, TFF1, NPIPB3, IRAK4, CD74, NPPC, CD180, CGN, MYBBP1A, MOB3C, MYBL1, SOBP, C9orf152, GPANK1, NOL6, ADAR, S100A9, TAF4, DYRK1A, FOXC1, RESF1, CLMP, UTP20, EHD1, IER2, DUS2, PAICS, GPR61, SRPRA, PLPPR5, INO80, TSTD2, MCM2, ARHGAP11B, TMEM160, STING1, FAM89A, NKRF, CXCL10, NUS1, PGR, CA2, CSF1, CMC2, DAPK2, TINCR, BIRC3, PRKAA2, SLC16A7, FGF2, THSD4, LSMEM2, RASGRP1, PFKM, GRB10, EHD4, BST2, SLC30A1, SERTAD1, S100A1, H3-3A, SAPCD1, CCDC159, HFE, MAMDC4, TMC7, QSOX2, KBTBD6, ZNF239, GART, KCNV1, ANKRD46, RMI2, TPBG, MPV17L, FJX1, DHRS2, SLX4IP, LTB, PMAIP1, AEN, IFITM2, XBP1, PARD6B, UBE2C, EIF2AK2

Column: ncomms10810-s2.xlsx-list_5_shPHF20_up_genes-gene
Caption: Supplementary Data 1Lists of E2-activated genes and up- or down-regulated genes in G9a and PHF20 knockdown MCF-7 cells
Genes (814): CABCOCO1, DCP2, SH3BGRL3, SH3PXD2B, PLPPR3, PDE7A, GDI1, PXDN, TMC4, MPZL2, MACC1, MAGED4B, ARPC3, B3GLCT, ODC1, PDE4D, CLU, CCN1, TRAK2, SRGAP2, CADM4, DENND1C, RPS3A, GPX3, ZNF329, JAG2, SLC6A8, BANK1, PLK2, SAR1B, CRIM1, PDE4B, RPL3, EEIG2, HPS5, AHR, BMPR1B, MNMIP1, IFFO2, TIGAR, ENTREP2, APBA1, SYDE2, UBE2QL1, LMCD1, TNS3, EXOC6B, SYT17, CGA, MIGA1, FAT1, EDC3, VAPB, RAP2A, PDE10A, KIF1C, DNAJC12, MAP4K4, MRC2, EML5, SPATA7, C1QL1, ZNF420, CDKL2, DCTN2, SPTAN1, GPR139, ARPP21, TEAD1, KCNE4, POPDC1, SLITRK1, ALPG, SRGAP2B, KCTD10, SPANXD, IRF6, DUSP4, MAP3K3, LCN2, ZNF836, KLHL36, ACER2, MMP15, UBTD2, PSMD12, RNF144A, ZNF229, NAP1L2, MXD4, GALNTL6, TMSB15B, CFL1, TANGO6, BMAL2, RABL6, FAM161B, MSRB1, SBK1, CCDC28A, ID3, NUMBL, TGFBR1, PHRF1, JAG1, RAB32, SCARA3, UACA, INHBA, GNA14, USP16, BBS7, PCDH10, RUSC2, TCHHL1, STC1, PPP3CB, MINPP1, RTKN2, CDK6, ZDHHC11B, KCNK2, SNTA1, ID4, LPGAT1, THBD, TIPE3, PRAF2, DNAJB6, WASHC2C, CTSZ, ACTBL2, REL, KLHDC7A, FILIP1L, POFUT2, CTSB, MFAP2, RPLP0, MAGED1, ZIC2, CALD1, MYLIP, RPS6, TIMP4, TM4SF4, ODR4, SEMA4F, SLC25A6, TUBB6, BTG2, CASP9, OTULINL, NPAS1, MCOLN2, MGAT4B, GPBP1L1, SOWAHB, TLCD2, GPRC5A, NUP58, RPS13, SYNPO, TENT5B, ASB1, CYP1B1, SPTSSB, EXD3, APLP1, PTGER4, PCGF3, IFT122, GPM6B, YWHAH, GLIPR2, FAM114A1, MATN3, RPS27A, MAOB, STK38L, ANOS1, NCKAP5, KCNJ8, GJA1, TMEM45B, UGT1A1, CYBC1, SFXN1, FBLN7, CDKN2B, CCNYL1, SH3RF1, WNT2B, KRT10, ST6GAL1, FZD8, NIPAL3, DRD1, RASSF8, LAMB2, CMTM4, IRX3, ITGB8, NPNT, IGSF10, BAIAP2L1, HMOX1, NPPB, WWTR1, SCG5, CLSTN2, LATS2, MB21D2, RBM3, GABPB2, TPT1, DNAH5, CLDN1, CAMK2B, HTR1D, MYL6, NGFR, AMIGO2, CAV1, FBXO48, HES2, RAB5A, ADGRV1, NPEPPS, COBLL1, POMT1, CHRNB1, CAMK2N2, CAVIN1, FOLR1, KLRG2, COL5A2, RAB9B, NACC2, ZCCHC12, STK25, RPL27A, ZNF69, IGFBP2, GPRIN3, ACTA2, PLEKHG2, LIPH, CAPZB, SNTB1, DNAAF9, SPSB4, CLIC3, C1orf115, NIBAN1, TAGLN, SYNJ2BP, ATP6V1C1, CXADR, ARL4D, TUSC3, TAF13, KLF7, MMP24OS, COX7C, ZIC3, SLC25A30, ADAMTS7, P3H1, MUC3A, C1orf52, GLDN, UST, TM4SF1, SNORC, FKBP9, ARHGAP42, ZBTB10, TTC39C, PSG8, PNMA2, PDIA2, C19orf25, FAM20C, TMTC1, SMTN, ADRA1B, TBC1D9, SLC7A11, FSCN1, AARD, NPAS3, DST, PHAX, CPB1, SCUBE2, RPS4X, YPEL1, KLHDC1, QSOX1, FZD9, NCOA2, NPL, SLC39A6, VTN, TPGS2, RIMS3, ZNF569, HILPDA, TMEM156, EDN1, UNC5C, SH2D4A, KLF2, NIPSNAP3B, MICALL2, LHX2, MDH1, TGFB3, GPR155, SESN3, RND3, GLP2R, ENO2, RAB6B, CREB3, RASD1, PALM, PRRT2, BCORL1, PHF1, B4GALNT1, MBD2, PACS2, SCNN1A, MMP13, NDST4, RPL10, EDIL3, ABHD17B, DNAJB4, FRY, P4HA2, BEST4, MAPK14, ASAH1, PLP2, ATP6V0D2, ACSL3, TULP3, SLC20A2, EFEMP1, LYPD6B, C12orf75, ZYX, FN3K, ANKRD1, MED10, VPS53, RNF19A, PTRHD1, MRAS, EGLN3, ADI1, CYS1, PSTK, DHRSX, CDH16, INPPL1, MOB3B, ID1, MBOAT2, TMEM213, DIRAS1, BNIP3L, UBXN2A, CTTNBP2NL, PLXND1, NDP, STUB1, SHROOM1, TNFRSF11A, RPL9, RABAC1, SLCO3A1, CCDC90B, ENO1, LRRC37A2, ATXN7L3B, MYO1C, LMOD1, PRPF6, SPANXA2, SEMA3D, PDZD8, H1-2, LUZP2, NKD2, COL3A1, ELL2, CYP1A1, HTR1F, KRT17, RACK1, CAV2, ADM, CD151, BCAP31, AIFM2, RPS8, EEF1A1, TSPYL2, STX12, L1CAM, FAM234B, SFTPD, PLA2G15, YIPF5, KRT81, PCDH9, COL15A1, HOXB9, AKAP9, UQCRH, PNPLA7, ZSCAN20, SPTBN1, SRD5A1, SLC12A7, LAMC1, KDELR3, CPOX, YPEL3, IBSP, ALDH7A1, CHSY3, MAGED4, FAM181B, PCDH7, AUTS2, SYNGR3, TAF5L, PABPC1, MPP3, FST, RPL7, CKB, MBD4, CLEC3A, MAPK4, KLF6, SENP7, MARCKS, CNN2, YWHAZ, EPS8L2, CADM2, PPP1R2, CCNG2, C1QL4, BPGM, CEACAM6, UNC13B, TLE2, POLI, GRAMD1B, ERVMER34-1, MSRB2, MAFA, SGMS1, ZNF251, NTN4, COL4A3, TNS4, PSMB5, KIF26A, UBL3, VASH1, MT1F, TCF7L1, FAM171A1, DALRD3, P2RX4, HBEGF, COL23A1, ARL4A, RBM4B, PPP1R2B, SKA2, LRATD1, CTSA, OLFM2, GLRA3, HEXA, SPIRE2, TUBB3, CCN2, TFAP2A, NUDT16, BPIFB1, RDH13, RPL5, LGI1, PSG5, LGI2, DBN1, HAPLN1, KMT5B, DUSP2, RPL7A, EEF2, TCEAL1, SNX3, LRRC2, ARHGAP17, BMP7, MAPK11, MARVELD1, ABTB1, LONRF2, ACTR2, TENM3, UNKL, SRGAP3, CES4A, CRLF1, PALM2AKAP2, ZNF704, PCYT1A, IGF2R, MAFG, FAM241B, EPAS1, IL20RB, PHTF2, LRRC1, VIPR1, PEX5L, DCLK1, OXTR, BASP1, WNT11, KLHL42, SLC2A4RG, ANKRD40, MTMR7, SLC12A2, MXRA7, EHBP1L1, TMEM41B, BTG1, C2CD4C, COL6A2, GSN, GRN, C18orf54, LZTFL1, F2R, ME1, TMEM65, ACHE, GNRH1, SCARB2, PARVA, UNC119B, PAWR, EPPK1, FBXL18, CPE, TMEM252, RPL22, HAS3, RNF144B, CPNE2, HTN3, SCHIP1, NR4A3, MYL7, PRKCA, B3GALT4, CRX, PLXNB3, LUM, HCN4, JPH3, PANX2, TUFT1, PSG3, MISP, DUSP22, KCNK13, KCTD7, ABCG2, KRT20, MMP24, SEC23A, GPR20, ACACB, SLC35G1, PSG6, WTIP, MICAL1, ZMAT3, ZNF333, KLF13, SPIDR, MAP1B, TSPEAR, TRIB2, SLC45A4, TEX19, NECAB2, MAFK, MATN2, CLTCL1, FRG2, ATF5, KIFC2, ENPP1, PSMG1, BAHD1, RFTN1, PGPEP1, FLNA, LRP1, PCYOX1, CCDC68, CAPN2, ODAPH, SLC26A2, TMEM168, ARHGEF37, HMGCLL1, TAFA5, TSPAN2, ITGB3, ROCK2, ILK, RPL13A, CAMK1D, DNER, TCHH, SPANXA1, FZD5, ARID3B, SPATA18, PRKAR2A, CACNA2D1, SPANXB1, DOK6, MAN1A1, NUAK1, MOB3A, RSRP1, TUBB2A, STIMATE, C1GALT1C1, CDC42SE2, PXMP4, RHOQ, TCTA, NPLOC4, HSDL1, TMUB1, RAB10, GIPC3, KIF5C, SELENOW, PRCP, SPANXC, ANXA2, DNAJC1, ZNF778, LGALS1, FSTL3, GNAS, RPS2, TPPP, PGM5, C2CD2, GRIN3B, TPST1, SHC2, KRT16, KRT86, RPA4, TOM1L2, CGREF1, TLE1, CENATAC, LHFPL6, PNMA6A, IL11, TFPI, ADAMTS1, FAM120B, RTP3, ZNF878, TIMP2, LRP1B, PLEKHA8, RSL24D1, MCAM, PPM1H, PDE1A, SNTB2, NME4, PSG9, TSPAN3, RHOV, PRTFDC1, CD59, NECTIN3, CSTL1, SGPP1, PTHLH, KYNU, MYO1E, KIF1B, SUCNR1, SLC30A4, RPS17, WBP2NL, SDC3, GCLM, MYH9, ACER3, B3GNT5, DHRS1, CDH15, ZNF532, KRAS, EEF1B2, SGCB, RNF180, SHROOM3, CCDC191, EGFR, NAALADL2, SAMD4A, CUL4A, TIGD3, ASTL, FTL, KITLG, ARID1B, VAT1, TXNRD2, CARHSP1, LMO7, FAM43A, STRIP2, CDC25B, IGFBPL1, METRN, STX2, LTBP3, KAT2B, CD99, TNFSF9, WDR93, CREG2, MAB21L4, RHOA, A1BG, KCNJ3, RORA, CERK, SRP14, SAT1, ERRFI1, DLX4, REEP5, NRSN2, WNT9A, MMP16, ABHD4, CEP19, AJUBA, TM7SF3, LRRC3, KLHL5, PBXIP1, PCP4L1, MAN2A1, ZFYVE27, SVIP, DBNDD1, RPL10A, PKP4, IL32, SHH, NECAB3, NDRG4, HTRA1, MESP1, VGLL3, DNAJC21, ADGRF1, GNG12, AHRR, CAPZA1, GAL, COL12A1, TAGLN2, PGGHG, GDPD3, TBC1D22A, RNF167, NT5DC2, RPL6, MAP2, CBX6, KATNAL1
